Source: Rummagene, which extracts columns of genes from supplementary tables. Genes are given as human symbols even where the study used another organism, and not in the table's order.

Genes (14): ITGB1 SDC2 LRP1 HSPG2 LRP4 TNFRSF11A FGFR1 FGFR3 IGF2R LRP3 LRP5 FPR2 TNFRSF11B EGFR
Column: CAS-113-2457-s003.docx-0-CTGF_receptors
Caption: levels of integrin β1 were much higher than that of other CTGF receptors (Table **S4**)  Table S4  Click here for additional data file

Genes (14): P2RY4 P2RY13 P2RX5 P2RX3 P2RY14 P2RX6 P2RX1 P2RX2 P2RY2 P2RY6 P2RY12 P2RX7 P2RX4 P2RY1
Column: CAS-113-2457-s008.docx-0-P2_receptors
Caption: MDA‐MB‐231 and HUVECs. qRT‐PCR showed that MDA‐MB‐231 and HUVECs predominantly expressed P2Y2 mRNA (Table **S3**)  Table S3  Click here for additional data file

Paper: PMC9277410
